Gene lists read by software from the paper's tables and supplementary files (Rummagene). Names were converted to human gene symbols, whatever the organism studied; row order is not kept.

Genes (31): CA2 CLDN16 HOGA1 PRPS1 OCRL SLC12A1 VDR HPRT1 ADCY10 SLC3A1 SLC34A3 SLC34A1 XDH KCNJ1 WDR72 APRT CLCN5 CYP24A1 MOCOS ATP6V1B1 GRHPR FOXI1 SLC4A1 ATP6V0A4 SLC2A9 SLC7A9 GNA11 CASR AGXT BSND CLCNKB
Column: Table_1.docx-0-Gene

Genes (43): UMOD HDAC4 BCAS3 PCDH15 CLDN14 HIBADH AQP1 PM20D1 SCNN1B SLC34A1 DGKD BCR SLC30A10 DGKH RGS14 CUBN SLC5A2 SLC39A11 CLDN10 ALPL AFG2B FTO NFATC1 GCKR SHROOM3 KCNK5 WDR72 COL4A3 ABCG2 LRP2 TRPV5 PDILT CYP24A1 PLEKHM1 TFAP2B LRRC37A2 SLC22A2 EPB41L2 GIPC1 MINDY4 SLC12A1 CASR PRELID1
Column: Table_1.docx-1-Gene

Paper: PMC12331670
